Paper: PMC5069961
Source: Rummagene, which extracts columns of genes from supplementary tables. Genes are given as human symbols even where the study used another organism, and not in the table's order.

Column: sys004162036sd6.xls-Samples-Carboy
Genes (5): RPS17, RPS13, RPS16, RPS19, RPS15

Column: sys004162036sd6.xls-Growth-Carboy_Days
Genes (6): RPS19, RPS13, RPS16, RPS17, RPS15, RPS18
